Paper: PMC9528578
Source: Rummagene, which extracts columns of genes from supplementary tables. Genes are given as human symbols even where the study used another organism, and not in the table's order.

Column: jitc-2022-005320supp001.xlsx-Table_S2-Supplementary_Table_S2_Gene_list_Oncomine_Immune_Response_research_assay_and_GSEA_gene_sets_used
Genes (375): GZMA EGFR SRGN CXCR2 CD79A KIR2DL2 CD2 KLRB1 ITK RPS6 PMEL GZMK CXCR6 CD8A CD63 PDCD1LG2 EBI3 TAP1 FOXM1 CD247 CD1D MRC1 NFATC1 GNLY IFIH1 ITGB1 CCR5 ADGRE5 MYC TNFRSF9 IL23A TBP CXCR4 MAGEA3 CCL5 RORC IL6 MADCAM1 HERC6 GATA3 TNFSF13B LILRB1 EFNA4 IFNB1 FCGR3A IFIT1 KLRD1 LMNA PTPRC CCR7 LCN2 TGFB1 CCL18 CCR1 IFITM2 IKZF1 TYROBP IL15 GAGE13 ITGB7 PTPN7 CCNB2 TDO2 CCL3 ISG20 CEACAM1 TNFSF14 ITGAL STAT4 SH2D1A IFI27 ABCF1 TARP IDO2 FCGR1A PTK7 CD74 M6PR GPR18 PTEN CSF1R CD3G SSX2 CD86 CEACAM8 CD38 CD163 DGAT2 C1QB CD274 BCL2 NOS2 DMBT1 CD28 SKAP2 CD69 EGR3 CD276 TNF OAS3 CCL17 GBP1 CCL2 ID2 NFKBIA G6PD ARG1 IL10 PTPN11 FCGR2B ITGB2 CD79B CD3E CXCL13 IL10RA IL7 PTPN6 IGF1R FCGR3B IDO1 MPO NCR1 CD160 FOXP3 PRF1 TNFAIP8 CTAG2 BTLA CCL4 CX3CR1 CDK1 TIGIT VSIR TBX21 IL21 ICAM1 TOP2A NCAM1 FOXO1 TWIST1 CTSS KRT7 MAGEA4 SDHA CIITA KREMEN1 IRF4 TNFRSF18 SNAI2 IFI44L FASLG CD226 PTPRCAP CXCL8 CIMAP2 MAPK14 SELL CD68 SLAMF7 IL17A AIF1 IL2RA VTCN1 IFITM1 CDKN2A TFRC PYGL TCF7 ITGAE CCL20 GADD45GIP1 SH2D1B PECAM1 CCR6 CXCR5 IL3RA CTAG1B CTLA4 PIK3CD TNFSF10 NECTIN2 CD70 TNFSF9 CD1C ITGAM CSF2RB ENTPD1 TLR8 IL13 IFNA17 EIF2AK2 CXCL1 TNFSF18 CD27 MLANA MIF MKI67 CD83 IL2RG MS4A1 ITGA1 STAT3 IL1A KLRF1 PGF MAGEA1 IRS1 CD53 CDKN3 CD14 POU2AF1 SAMHD1 CD40 CX3CL1 ITGAX TP63 FYB1 BCL2L11 PDCD1 LILRB2 ALOX15B TNFRSF4 TNFRSF17 HAVCR2 STAT1 SNAI1 MTOR CMKLR1 IL4 ZBTB46 LST1 IL18 MMP2 CXCL10 NCR3 LRP1 TLR3 MAGEC2 CD4 TRIM29 LAMP1 TNFRSF14 HGF CXCL11 IL2RB IFI6 GAGE10 KIR2DL3 NT5E CD40LG MX1 CD8B JAML EGR2 VEGFA IFNG CCR2 IL22 CXCR3 IL1B MELK SLAMF8 STAT6 IL12B IKZF3 KRT5 NRP1 ICOS MAPK1 LRG1 PCLAF FCRLA MAD2L1 FCER1G ISG15 LAPTM5 CD19 CRTAM CYBB CBLB KLRK1 TNFSF4 NCF1 CXCL9 CD3D S100A9 IFIT2 CD48 FAS PTGS2 HMBS VCAM1 GAGE12J CD47 CCR4 IRF1 KIR2DL1 LYZ OAS1 BUB1 KLF2 C1QA IRF9 CD44 IL2 ID3 BST2 BCL6 NOTCH3 JCHAIN S100A8 AXL ICOSLG EOMES CORO1A CD80 PSMB9 CCL21 RB1 KLRG1 CD22 CCL22 IL17F IFI35 IKZF4 MMP9 TUBB IFIT3 CD244 AKT1 CA4 CD37 PVR CLEC4C LAG3 LCK MAGEA10 CD33 IL12A STAT5A RIGI CD209 ADORA2A XAGE1B IKZF2 MAGEA12 TAGAP FUT4 TLR7 HIF1A IL7R BAGE PIK3CA NTN3 IGSF6 ZAP70 BRCA2 GRAP2 OAS2 TLR9 CD52 LAMP3 SIT1 PRDM1 ZEB1 LY9 POLR2A NKG7 GUSB GZMH B3GAT1 GZMB BRCA1 BATF CD6

Column: jitc-2022-005320supp001.xlsx-Table_S3-Supplementary_Table_S3_DESeq2_results_pre-treatment_samples_differences_by_pathological_response_CPR_vs_non-CPR; jitc-2022-005320supp001.xlsx-Table_S5-Supplementary_Table_S5_DESeq2_results_post-treatment_samples_differences_by_pathological_response_CPR_vs_non-CPR; jitc-2022-005320supp001.xlsx-Table_S6-Supplementary_Table_S6_DESeq2_results_post-treatment_samples_differences_by_progression_status_progression_vs_no_progression; jitc-2022-005320supp001.xlsx-Table_S8-Supplementary_Table_S8_DESeq2_results_CPR_tumors_post-treatment_versus_pre-treatment_paired_samples; jitc-2022-005320supp001.xlsx-Table_S9-Supplementary_Table_S9_DESeq2_results_non-CPR_tumors_post-treatment_versus_pre-treatment_paired_samples; and 1 more
Genes (394): TYROBP CRTAM S100A9 IL12B ZBTB46 JAML CD86 CD163 BATF CD8B MAGEA10 HLA-C SNAI1 HLA-DQA1 NCF1 CD4 SELL SNAI2 MAGEA3 IL13 HLA-DPA1 ADORA2A IL2RB GZMA TCF7 BTLA KLRD1 PSMB9 KLRB1 PTPRCAP EOMES ITGAM CCL17 EGR2 VSIR LILRB1 IL1A CSF2RB ITGB7 CD74 ICOSLG CD2 KLRF1 CXCL1 POLR2A MAGEA12 FCGR2B HLA-DRB1 CD3D FUT4 CD79A NCR3 IDO1 PTPN6 PTEN GADD45GIP1 NOS2 PDCD1 XAGE1B NFATC1 TNF LAMP3 TNFRSF9 TP63 CD83 MTOR CDK1 TDO2 CD6 HLA-A CXCL10 IL2 HLA-DQB2 SH2D1B VEGFA GZMK MLANA HLA-G SKAP2 IL2RG IL10 FCER1G NECTIN2 TUBB IFI6 IL2RA IFI44L CTAG1B CD80 IDO2 CDKN2A CXCR6 GAGE2C MAGEA1 IL4 SDHA IFI27 RORC STAT6 ID3 CD63 MELK GBP1 IL23A SSX2 CD37 IKZF3 EGFR IL12A CD226 OAS2 PDCD1LG2 CX3CR1 CD276 B3GAT1 LY9 IRS1 LAPTM5 TAP1 CD3G IKZF2 G6PD VCAM1 HGF CD247 IL17F CCL18 SAMHD1 MMP2 IFITM2 GAGE12J PTPN7 CORO1A STAT4 AIF1 PGF EBI3 IL7R IL10RA CD8A CEACAM1 CTSS C1QA KLF2 MRC1 ITGAX FCGR3A MYC MAPK14 ISG20 CXCL8 HLA-DMB CCNB2 AKT1 GATA3 ABCF1 CCL21 TNFSF10 CCR1 CCL4 LRP1 PCLAF PRF1 STAT5A LILRB2 TIGIT LCK GAGE10 CD244 CD1C LST1 CEACAM8 BST2 STAT3 CXCR2 TNFRSF18 CXCL9 BCL2 CCR7 FCRLA HLA-DOA RB1 PIK3CA CCL20 ADGRE5 IL1B RPS6 CXCR3 CD40LG HLA-DQA2 ICAM1 CD68 NFKBIA CCR5 ZAP70 BUB1 TRIM29 TLR7 IFNB1 CBLB ITGA1 CD40 GUSB CD28 MS4A1 CCL22 TLR8 CCR6 RIGI TNFRSF4 CD79B NKG7 IRF4 PIK3CD HLA-DMA CD3E SRGN NOTCH3 CIMAP2 CYBB MAGEC2 LAMP1 IL3RA PTPN11 GAGE1 DMBT1 CXCR4 ID2 IFIT3 GAGE13 ALOX15B ISG15 HLA-F KIR2DL2 TLR9 IGF1R ARG1 AXL IFI35 IFIT1 TBX21 SLAMF8 CX3CL1 ITGB2 ICOS EGR3 OAS3 JCHAIN MIF IL17A HLA-E TNFSF14 CXCL11 IL18 CD1D FCGR1A KRT5 CD69 FYB1 KIR2DL1 PTGS2 HAVCR2 HIF1A MKI67 FAS CCL5 HMBS PTK7 MAPK1 TNFSF18 PVR GRAP2 FCGR3B LRG1 NCAM1 GNLY NRP1 NCR1 IKZF1 CD19 GZMB TBP IGSF6 CD44 CD53 KLRG1 KRT7 CD27 BRCA2 MX1 CD209 TNFSF13B IRF9 S100A8 NTN3 MMP9 DGAT2 IL7 TFRC FOXP3 FOXM1 TWIST1 LCN2 ENTPD1 CXCL13 ITGAE CSF1R ITK SIT1 BAGE EFNA4 CCR4 CMKLR1 IL21 ITGAL PYGL CD22 HERC6 CD274 VTCN1 PMEL MPO CD14 BCL6 BCL2L11 POU2AF1 CD70 TNFSF4 MAGEA4 TARP TGFB1 MAD2L1 TNFRSF14 HLA-DRA CD33 LMNA CD47 IL22 ITGB1 IKZF4 TNFSF9 CA4 HLA-B IFNA17 KIR2DL3 CD52 FOXO1 FASLG LAG3 TNFAIP8 PRDM1 OAS1 SH2D1A KLRK1 ZEB1 GZMH IFIH1 STAT1 EIF2AK2 MADCAM1 IRF1 KREMEN1 TLR3 CIITA C1QB NT5E CTAG2 CD38 CD160 IFNG TNFRSF17 CXCR5 CCL3 CD48 IFITM1 M6PR SLAMF7 CLEC4C CCL2 LYZ TAGAP HLA-DPB1 CDKN3 IFIT2 IL6 PTPRC GPR18 BRCA1 PECAM1 CTLA4 HLA-DOB CCR2 TOP2A IL15

Column: jitc-2022-005320supp001.xlsx-Table_S4-Supplementary_Table_S4_ROC_curve_results_of_DEGs_in_pre-treatment_samples
Genes (25): IL2RB IL1B GNLY CDK1 ARG1 NKG7 GZMB CXCL13 FASLG TNFRSF9 MIF CXCL10 MAGEA1 CXCL9 TNFSF18 MAPK1 IFNG GAGE1 MAGEA12 TFRC NCR1 CD38 MAGEA10 KIR2DL3 IDO1
